Source: Rummagene, which extracts columns of genes from supplementary tables. Genes are given as human symbols even where the study used another organism, and not in the table's order.

Genes (489): AAK1, ABCC5, ACADVL, ACAT1, ACP3, ACSL1, ACSL3, ADAMDEC1, ADRB2, AGMAT, AGR2, AGT, AKR1B10, ALDH3A1, ALDH3A2, ALDH4A1, ALDH6A1, ALDOC, ALOX12, AMIGO2, ANPEP, ANXA13, APOBEC1, APOBEC3A, APOBEC3B, AQP3, ARSL, ASPM, ASS1, ATF3, ATP11B, ATP4A, ATP4B, ATP5F1A, ATP5PF, ATP6V0D1, AURKA, BAMBI, BBOX1, BCKDHA, BEX1, BEX3, BGN, BID, BNIP3, C1QB, C3, C4BPA, C4BPB, CA11, CAB39L, CALML4, CAMK2N1, CBR1, CBR3, CCKBR, CCL20, CCN1, CCN2, CCN6, CCNB2, CCNG2, CD14, CD1A, CD55, CDC20, CDC6, CDC7, CDCA3, CDH17, CDH3, CDKN3, CDR2, CDX1, CDX2, CEACAM6, CEBPB, CEBPD, CEBPG, CELSR3, CENPE, CENPF, CENPN, CEP55, CES1, CFB, CFI, CFTR, CHIA, CHKB, CIRBP, CKB, CKLF, CKM, CKMT2, CKS2, CLCA1, CLDN3, CLDN4, CLDN8, CLIC3, COCH, COL4A1, COL5A2, COL6A3, COQ9, COXFA4L2, CPA2, CPA4, CPS1, CPT2, CRCT1, CRISP3, CRTAC1, CST1, CSTA, CTSC, CTSS, CXADR, CXCL1, CXCL2, CXCL6, CYB5R1, CYBA, CYP2C18, CYP4B1, CYP4F12, DCXR, DDC, DENND1A, DHCR24, DHRS3, DMBT1, DPP4, DPY19L1, DSG1, DSN1, DTL, E2F3, ECHDC3, ECT2, EEF1A2, EGR2, EHD3, EIF1AY, EMILIN2, EPHB3, EPHX1, EPN3, ESM1, ESRRG, ETFDH, ETS2, EVL, F3, F5, FABP1, FBXO5, FBXW4, FCER1A, FGG, FNDC4, FOS, FOSB, FOXA1, FOXD1, FOXM1, FXYD5, FZD2, GAD1, GALNT12, GALNT14, GALNT4, GAMT, GBP1, GC, GCNT3, GDF15, GHR, GINS1, GKN1, GLTP, GLUL, GOT1, GPA33, GPD1L, GPR27, GPRC5A, GPX3, GRAMD1C, GREM1, GSPT2, GSTA4, GSTM2, GUCY1A1, GUCY2C, GULP1, GYS2, H2BC21, HACD1, HBB, HEPH, HEYL, HKDC1, HLA-DMA, HLF, HNF4G, HOMER2, HOXA10, HOXB5, HOXB7, HOXC10, HOXC6, HSD17B11, HSD17B2, HSPA2, HSPB8, HTR2B, IDH2, IER3, IFI35, IFI44L, IFI6, IFITM2, IGF2BP3, IGFBP2, IGSF6, IL18, IL1B, IL32, INHBA, INPP4B, IRAK1, IRF8, IRX5, ISG15, ISOC1, ITGA5, ITM2A, KBTBD11, KCNJ15, KCNJ16, KIF14, KIF18A, KIF1C, KIF2C, KIF4A, KIT, KLF8, KLK11, KLK13, KPNA2, KRT1, KRT23, KRT4, KRT7, KRT8, LAMC2, LAMP3, LCN2, LDHB, LDOC1, LFNG, LGALS1, LGALS4, LIPG, LTF, LY6E, LY6G6C, LY75, LY96, LYN, MAD2L1, MAGEA3, MAGEA6, MAL, MARCKSL1, MCCC1, MDH1, MEP1A, MFAP2, MICALL1, MICB, MKNK2, MLPH, MMD, MMP1, MMP12, MMP3, MMP7, MMP9, MSLN, MT1G, MT1H, MT1M, MT1X, MT2A, MUC13, MUC4, MYB, NAGK, NAPG, NAT2, NCAPG, NCAPH, NDC80, NDN, NFE2L2, NFE2L3, NID2, NMI, NT5E, NUCB2, NUP62CL, NUSAP1, OIP5, OLFM4, ORM1, OXCT1, P2RY1, PADI1, PAPSS1, PAPSS2, PAX9, PCCB, PCK1, PDK4, PGD, PHLDA1, PHLDA2, PIGN, PIGR, PIK3C2G, PINK1, PITX1, PLA2G2A, PLA2G7, PLAUR, PLEK2, PLEKHA6, PMM1, PNPLA4, PON2, PPFIBP2, PPP1R14D, PPP1R3C, PPP2R3A, PRC1, PRKACB, PROCR, PRSS16, PRSS21, PSCA, PSD3, PSMB10, PSMB8, PTGS2, PTN, PTPRZ1, PUS7, PYCARD, RAB11FIP2, RAB8A, RAD51AP1, RAF1, RAI14, RANBP9, RARRES1, RGS1, RNF167, RNF186, ROGDI, RPL39L, RPRM, RRAGD, RRM2, S100A6, SAA1, SASH1, SCGB2A1, SCIN, SCNN1B, SCPEP1, SCUBE2, SELENOP, SEMA3B, SERPINA3, SERPINA4, SESN1, SH3GL2, SI, SLC12A8, SLC15A3, SLC16A6, SLC16A7, SLC26A3, SLC27A2, SLC2A3, SLC39A2, SLC3A1, SLC44A4, SLC5A1, SLC6A14, SLC6A20, SLC7A7, SLC7A9, SLC9A2, SLURP1, SNRPN, SNX10, SOSTDC1, SOX15, SOX21, SPAG5, SPC25, SPINK1, SPINK4, SPP1, SSB, SST, STAT1, STEAP1, STIL, STX12, SUCLG2, SULF1, SUSD4, SYNGR1, SYNPO2L, SYT13, TACC3, TAP1, TBC1D4, TCIM, TCN1, TDO2, TEAD4, TF, TFCP2L1, TFF3, TFPI, TGIF2, TGM5, THBS1, THBS2, THY1, TIMP1, TM4SF20, TM4SF4, TM7SF2, TMC5, TMEM158, TMEM176A, TMT1A, TNFAIP3, TNFRSF11B, TNFRSF12A, TNFRSF1B, TOM1L2, TOP2A, TPD52L1, TPX2, TRIM15, TRIM31, TRIP13, TSPAN1, TSPAN5, TSPAN8, TSPYL4, TTK, TUBB3, TWIST1, TYROBP, UBE2C, UBL3, UGT2B17, UNC13B, UPK1A, UQCRC2, VAV3, VIL1, VNN1, WASF3, YOD1, ZBED2, ZNF165, ZNF329, ZNF415, ZSCAN18
Column: medi-104-e44057-s001.xlsx-Supplementary_table_1-Supplementary_Table_1_Detailed_data_on_differentially_expressed_genes_DEGs

Genes (165): AASDH, ABCA13, ABT1, ADGRA3, ADPGK, ALDOC, ANAPC16, ANKRD10, ANXA1, APEX1, APOBEC3H, ARL2BP, BCKDK, BTNL8, C4B, C6orf62, CA2, CAMKK2, CASP3, CBLB, CCDC117, CCDC3, CCNY, CD79B, CEACAM21, CEACAM8, CEP192, CES1, CFDP1, CHCHD2, CLEC10A, CORO1B, COX14, COX4I1, CPVL, CTSS, CYTH4, DHX34, DIP2B, DLG5, DRC8, DUS2, E2F3, ECE1, EHD4, ENDOG, EXOC3, FAM167A, FAM241A, FBXL16, FKRP, FZD2, GAL3ST4, GALM, GCN1, GOLGA8B, GOLPH3L, GPR155, GPR25, GPX4, GRB10, GRINA, GSTA4, HBQ1, HCK, HECW2, HEXD, HIVEP1, HKDC1, INF2, ITGA2, ITGB7, ITIH4, KLHL12, KRT23, LDAH, LSG1, MANEA, MAP1LC3A, MAPK1, MAPK8IP1, MCM3AP, MEF2C, MFHAS1, MGST1, MKNK1, MLF2, MLX, MOB3C, MPEG1, MSH2, NEIL2, NFKBIZ, NIBAN3, NPIPB3, NRBP2, NRDC, NSF, NSUN2, NUP85, OLR1, P2RY13, PCK2, PDE4D, PDE9A, PGAP6, PHF23, PHTF1, PIGZ, PLAAT4, POLI, POLR2J3, PPP4R4, PPT1, PRDM4, PRPF31, PRSS33, PSAT1, PSMB10, PSMB9, PTCD1, PTK2B, RALB, RBMS2, RMC1, RNF144A, RNFT2, RPH3A, RPL13A, SCO1, SCRN2, SEMA4B, SENP7, SGSM1, SH2B3, SIGLEC14, SLC35F3, SLC5A11, SLC7A11, SNTB1, SPART, STAG3, STAT1, STING1, STX3, SYK, SYTL2, TAF7, TGFA, TIGD3, TMEM9B, TNFRSF9, TPD52, TRANK1, TRNT1, TSPAN18, UTP4, UTS2, VARS2, VWA7, WARS2, WDSUB1, XRRA1, ZFAND5, ZNF84
Column: medi-104-e44057-s001.xlsx-Supplementary_table_6-Unnamed_3

Paper: PMC12401433
